Paper: PMC3580065
Source: Rummagene, which extracts columns of genes from supplementary tables. Genes are given as human symbols even where the study used another organism, and not in the table's order.

Column: v1.xml-Table_1-Ligand
Genes (7): CD274 CD40LG CD70 CD80 CD86 ICOSLG PDCD1LG2
